Gene lists read by software from the paper's tables and supplementary files (Rummagene). Names were converted to human gene symbols, whatever the organism studied; row order is not kept.

Genes (8): CCND1 CD44 ID2 JAG1 LBH MMP7 MYC SOX9
Column: 42003_2024_7161_MOESM1_ESM.pdf-4-Wnt_pathway

Genes (2366): A2M AAMP ABAT ABCC4 ABHD11 ABHD12 ABHD2 ACAA1 ACACA ACAD8 ACADSB ACADVL ACAT1 ACAT2 ACKR1 ACLY ACO2 ACP1 ACP3 ACP5 ACSL1 ACSL3 ACSM1 ACSM3 ACTA1 ACTA2 ACTB ACTC1 ACTG1 ACTG2 ACTN1 ACTR2 ACY3 ADAM10 ADAM9 ADAMTS1 ADAMTSL1 ADAR ADD1 ADGRF1 ADH5 ADI1 ADIPOR1 ADIRF ADRM1 AEBP1 AFDN AFF3 AFMID AGR2 AGR3 AGRN AGTRAP AHCY AHNAK AIDA AK2 AKR1A1 AKR7A2 AKT1 ALCAM ALDH1A3 ALDH2 ALDH3A2 ALDH4A1 ALDH6A1 ALDH7A1 ALDH9A1 ALKBH7 ALOX15B AMACR AMD1 AMOTL1 ANAPC11 ANAPC15 ANAPC16 ANAPC5 ANG ANK3 ANKH ANKRD10 ANKRD29 ANKRD37 ANO7 ANPEP ANTXR2 ANXA1 ANXA11 ANXA2 ANXA3 ANXA5 ANXA7 AOC1 AP1B1 AP1M2 AP2M1 AP2S1 AP3D1 APCDD1 APEH APEX1 APH1A APLP2 APMAP APOC1 APOD APOE APOL4 APP APRT AQP1 AQP3 ARCN1 ARF1 ARF3 ARF4 ARF5 ARF6 ARFGAP3 ARFGEF3 ARFIP2 ARG2 ARGLU1 ARHGAP1 ARHGDIA ARHGDIB ARHGEF26 ARL1 ARL6IP1 ARL6IP4 ARL6IP5 ARLN ARMCX3 ARPC1A ARPC1B ARPC2 ARPC3 ARPC4 ARPC5 ARRDC1 ARRDC2 ASAH1 ASRGL1 ASS1 ASTN2 ATF3 ATF4 ATOX1 ATP11A ATP1A1 ATP1B1 ATP1B3 ATP2C1 ATP5F1A ATP5F1B ATP5F1C ATP5F1D ATP5F1E ATP5IF1 ATP5MC1 ATP5MC2 ATP5MC3 ATP5ME ATP5MF ATP5MG ATP5MJ ATP5MK ATP5PB ATP5PD ATP5PF ATP5PO ATP6AP1 ATP6AP2 ATP6V0B ATP6V0D1 ATP6V0E1 ATP6V0E2 ATP6V1E1 ATP6V1F ATP6V1G1 ATP6V1H ATP8B1 ATRAID ATXN10 AUP1 AURKAIP1 AZGP1 AZIN1 B2M B4GALT1 BABAM1 BACE2 BAD BAG1 BAG6 BAIAP2 BANF1 BANK1 BASP1 BBLN BBS4 BCAP29 BCAP31 BCAT2 BCL3 BEX3 BEX4 BGN BHLHE40 BIK BLOC1S1 BLVRB BMPR1B BNIP3 BOLA3 BRD2 BRI3 BRK1 BSG BST2 BTBD6 BTF3 BTG1 BTG2 BUD31 BZW1 C11orf58 C11orf96 C12orf57 C15orf61 C19orf33 C19orf53 C1QA C1QB C1QBP C1QC C1R C1S C1orf116 C1orf122 C1orf21 C2orf72 C3 C5orf15 C6orf62 C7 C8orf33 C8orf82 CAB39 CAB39L CADPS CALCA CALD1 CALM1 CALM2 CALM3 CALR CALU CAMK1 CAMK2N1 CAMKK2 CAMTA1 CANT1 CANX CAP1 CAPG CAPN2 CAPNS1 CAPZB CARTPT CAST CAT CAVIN1 CBLL1 CBR1 CBR3 CBX3 CCDC167 CCDC47 CCDC57 CCDC85B CCDC86 CCK CCL18 CCL19 CCL2 CCL20 CCL21 CCL3 CCL4 CCL4L2 CCL5 CCN1 CCN2 CCNC CCND1 CCNG1 CCNG2 CCNI CCNL2 CCPG1 CCT2 CCT3 CCT4 CCT5 CCT6A CCT7 CCT8 CD14 CD151 CD164 CD177 CD24 CD276 CD320 CD38 CD44 CD46 CD47 CD52 CD59 CD63 CD68 CD74 CD81 CD9 CD99 CDC37 CDC37L1 CDC42 CDC42EP5 CDC50A CDH1 CDK19 CDK2AP2 CDK4 CDK5RAP3 CDKN1A CEBPB CEBPD CENPX CERS2 CERS4 CFAP69 CFB CFD CFL1 CHCHD1 CHCHD10 CHCHD2 CHCHD5 CHD3 CHGA CHI3L1 CHI3L2 CHID1 CHIT1 CHKA CHLSN CHMP2A CHMP3 CHMP5 CHP1 CHPF CHPT1 CHRNA2 CIAO2A CIAO2B CIB1 CIMAP1B CIRBP CISD3 CITED1 CKB CLDN3 CLDN4 CLDN5 CLDN7 CLDN8 CLIC1 CLK1 CLNS1A CLPP CLPTM1L CLSTN1 CLSTN2 CLTA CLTC CLU CMC2 CMPK1 CNBP CNDP2 CNN1 CNN3 CNPY2 CNPY3 COA3 COA4 COG3 COL12A1 COL16A1 COL18A1 COL1A1 COL1A2 COL2A1 COL3A1 COL4A1 COL4A2 COL6A1 COL6A2 COL9A2 COMMD4 COMMD6 COMP COMT COPA COPB1 COPB2 COPE COPG1 COPRS COPS6 COPS9 COPZ1 COQ4 CORO1A CORO1B COTL1 COX14 COX17 COX20 COX4I1 COX5A COX5B COX6A1 COX6B1 COX6C COX7A1 COX7A2 COX7A2L COX7B COX7C COX8A COXFA4 COXFA4L3 CP CPB1 CPD CPE CPED1 CPLX3 CPM CPNE4 CRABP2 CRACR2B CRAT CREB3 CREB3L1 CREB3L4 CRELD2 CRIP1 CRIP2 CRISP3 CRISPLD1 CRISPLD2 CRLS1 CRYAB CRYBG1 CRYL1 CRYM CSDE1 CSGALNACT1 CSKMT CSNK1A1 CSNK1D CSNK1E CSNK2B CSRP1 CSRP2 CST1 CST2 CST3 CST4 CSTB CTBP1 CTDSP1 CTNNA1 CTNNB1 CTNND1 CTSA CTSB CTSD CTSF CTSH CTSK CTSL CTSS CTTN CUEDC2 CUTA CWH43 CX3CL1 CXADR CXCL1 CXCL10 CXCL11 CXCL13 CXCL14 CXCL17 CXCL2 CXCL3 CXCL5 CXCL6 CXCL8 CXCL9 CXCR4 CYB561 CYB561A3 CYB5A CYB5R3 CYBA CYBRD1 CYC1 CYCS CYFIP1 CYP1B1 CYP27A1 CYP3A5 CYP4F8 CYSTM1 CYTH1 DAD1 DAP DAZAP2 DBI DCN DCTN3 DCXR DDAH1 DDB1 DDIT4 DDOST DDR1 DDRGK1 DDT DDX17 DDX24 DDX3X DDX5 DEFB1 DEGS1 DEPP1 DERL2 DES DGCR6L DGUOK DHCR24 DHRS3 DHRS7 DHX15 DMAC1 DMXL1 DNAH5 DNAJA1 DNAJB1 DNAJC10 DNAJC19 DNAJC3 DNAJC4 DNER DNPH1 DPM2 DPM3 DPP4 DPP7 DPY30 DRAP1 DSG2 DSP DSTN DUS1L DUSP1 DUSP2 DUSP23 DUT DYNC1H1 DYNLL1 DYNLL2 DYNLRB1 DYNLT1 EBP ECE1 ECH1 ECHDC2 ECHS1 ECI1 ECI2 EDF1 EEF1A1 EEF1A2 EEF1B2 EEF1D EEF2 EFNA1 EGFL7 EGR1 EI24 EID1 EIF1 EIF1AX EIF2AK1 EIF2B5 EIF2S2 EIF2S3 EIF3A EIF3B EIF3D EIF3E EIF3F EIF3G EIF3H EIF3I EIF3K EIF3L EIF3M EIF4A1 EIF4A2 EIF4B EIF4EBP1 EIF4G1 EIF4G2 EIF4H EIF5 EIF5A EIF6 ELAPOR1 ELF3 ELK4 ELL2 ELN ELOB ELOC ELOVL1 ELOVL5 ELOVL7 EMC10 EMC4 EMC6 EMC7 EMILIN1 EMP1 ENDOD1 ENG ENO1 ENPP5 ENSA ENTPD5 ENTPD6 ENY2 EPAS1 EPCAM EPDR1 EPHX2 EPN1 EPS8L2 ERBB2 ERBB3 ERG ERGIC1 ERGIC3 ERH ERI3 ERLEC1 ERP29 ERP44 ERRFI1 ESD ETFA ETFB ETS2 ETV1 EVL EWSR1 EXOC7 EZR F3 F5 FAAH FAAP20 FABP5 FADS2 FAM110B FAM111A FAM135A FAM162A FAM174B FAM174C FAM177A1 FAM3B FAM3D FAM50A FAM89B FASN FASTK FAT1 FAU FBL FBLN1 FBLN2 FBP1 FBXO25 FBXW5 FCER1G FCGBP FCGRT FDCSP FDFT1 FDPS FECH FHL1 FIS1 FKBP1A FKBP2 FKBP3 FKBP4 FKBP5 FKBP8 FLNA FLNB FLNC FLOT1 FLOT2 FMC1 FMOD FN1 FNTA FOLH1 FOS FOSB FOXA1 FSTL1 FSTL3 FTH1 FTL FUCA1 FUNDC2 FURIN FUS FXYD3 G3BP2 GAA GABARAP GABARAPL2 GABRP GADD45B GADD45G GADD45GIP1 GALNT3 GALNT7 GAMT GANAB GAPDH GAS1 GAS6 GATA2 GCNT1 GCNT2 GCSH GDF11 GDF15 GDI1 GDI2 GFPT1 GFUS GGCT GGT1 GHITM GJB1 GLB1L2 GLG1 GLIPR2 GLMP GLO1 GLRX GLRX2 GLRX5 GLUD1 GLUL GLYATL1 GM2A GMDS GMNN GMPR GNAI2 GNAS GNB1 GNB2 GNG5 GNL3 GNMT GNPTAB GNPTG GOLGA8A GOLGB1 GOLM1 GOLM2 GOLPH3 GOT2 GP2 GPAA1 GPC1 GPI GPNMB GPR108 GPR160 GPS1 GPT2 GPX3 GPX4 GREB1 GRHPR GRINA GRK2 GRN GRSF1 GSN GSPT1 GSR GSTA1 GSTK1 GSTO1 GSTP1 GSTT2B GTF2A2 GTF2H5 GTF2I GTF3A GTF3C1 GTF3C6 GUCY1A1 GUK1 GUSB H1-0 H1-10 H1-2 H2AC25 H2AC6 H2AJ H2AZ1 H2AZ2 H2BC11 H2BC21 H3-3A H3-3B H4C8 HACD2 HADHA HADHB HBA1 HBA2 HBB HCFC1R1 HDAC1 HDGF HDLBP HEBP2 HERC6 HERPUD1 HES1 HES4 HEXA HEXB HGD HID1 HIF1A HIGD1A HIGD2A HINT1 HINT2 HLA-A HLA-B HLA-C HLA-DMA HLA-DMB HLA-DPA1 HLA-DPB1 HLA-DQA1 HLA-DQB1 HLA-DRA HLA-DRB1 HLA-DRB5 HLA-E HLA-F HM13 HMG20B HMGB1 HMGCS1 HMGCS2 HMGN1 HMGN2 HMGN3 HNRNPA0 HNRNPA1 HNRNPA2B1 HNRNPA3 HNRNPAB HNRNPC HNRNPD HNRNPDL HNRNPF HNRNPH1 HNRNPK HNRNPM HNRNPU HOMER2 HOXB13 HP1BP3 HPGD HPN HSBP1 HSD17B12 HSD17B4 HSD17B6 HSP90AA1 HSP90AB1 HSP90B1 HSPA1A HSPA5 HSPA8 HSPA9 HSPB1 HSPB8 HSPD1 HSPE1 HSPG2 HYAL2 HYOU1 IAH1 ICAM1 ID1 ID2 ID3 IDH1 IDH2 IDI1 IER2 IER3 IER3IP1 IFI27 IFI35 IFI44 IFI44L IFI6 IFIT1 IFIT3 IFITM1 IFITM2 IFITM3 IFNGR1 IFNGR2 IFRD2 IFT57 IGF1 IGF1R IGFBP2 IGFBP3 IGFBP4 IGFBP5 IGFBP6 IGFBP7 IGLL5 IKBKB IL17RC IL1R1 IL32 IL7R ILF2 ILF3 ILK IMP3 IMPDH2 ING1 INSIG1 INTS11 IP6K2 IRF1 IRF2BP2 IRF7 IRS2 IRX4 ISCU ISG15 ISG20 ITFG1 ITGA5 ITGAV ITGB1 ITGB2 ITGB5 ITM2B ITM2C IVD JAG1 JCHAIN JPT1 JPT2 JTB JUN JUNB JUND JUP KAT2A KCNC2 KCNMA1 KCNN2 KCNN4 KDELR1 KDELR2 KHDRBS3 KIAA0319L KIF22 KL KLF2 KLF5 KLF6 KLK10 KLK11 KLK2 KLK3 KLK4 KPNB1 KRT10 KRT13 KRT14 KRT15 KRT17 KRT18 KRT19 KRT23 KRT5 KRT7 KRT8 KRTCAP2 KTN1 KXD1 LAGE3 LAMB2 LAMP1 LAMP2 LAMTOR1 LAMTOR2 LAMTOR4 LAMTOR5 LAP3 LAPTM4A LAPTM5 LBH LCN2 LCP1 LDHA LDHB LDLRAD4 LGALS1 LGALS3 LGALS3BP LGMN LIFR LIPA LIPF LITAF LMAN1 LMAN1L LMAN2 LMBR1 LMNA LMOD1 LONP2 LPCAT3 LRATD1 LRBA LRIG1 LRP1 LRP10 LRPAP1 LRRC26 LRRC41 LRRC59 LRRC75A LRRC75B LRRFIP1 LRRFIP2 LSAMP LSM14A LSM3 LSM4 LSM5 LSM7 LTAP1 LTBP3 LTBP4 LTBR LTF LUC7L3 LUM LXN LY6D LY6E LYPLA1 LYPLA2 LYPLAL1 LYZ MACROH2A1 MAD1L1 MAF MAF1 MAFF MAGED1 MAGED2 MAGEF1 MAGEH1 MAGT1 MAL2 MALT1 MANF MAOA MAOB MAP1B MAP1LC3B MAP2K2 MARCHF6 MARCKS MARCKSL1 MAT2A MAZ MB MBOAT2 MCCC2 MCFD2 MCL1 MCRIP1 MCRIP2 MDH1 MDH2 MDK MEA1 MEAF6 MESD MESP1 METRN METTL26 METTL9 MFAP4 MFGE8 MGAT1 MGMT MGP MGST1 MGST2 MGST3 MIA3 MICOS10 MICOS13 MIEN1 MIF MIMS2 MIOS MIPEP MKNK2 MLEC MLF2 MLPH MMAB MMADHC MME MMP2 MMP24OS MMP7 MMP9 MON1B MORF4L1 MORF4L2 MPC2 MPG MPST MPZL2 MRFAP1 MRPL12 MRPL13 MRPL14 MRPL17 MRPL20 MRPL21 MRPL23 MRPL24 MRPL27 MRPL3 MRPL32 MRPL33 MRPL34 MRPL36 MRPL37 MRPL40 MRPL41 MRPL43 MRPL51 MRPL52 MRPL54 MRPL55 MRPL57 MRPS12 MRPS16 MRPS18A MRPS21 MRPS23 MRPS26 MRPS33 MRPS34 MRPS7 MS4A1 MSMB MSMO1 MSRB2 MT-ATP6 MT-CO1 MT-CO2 MT-CO3 MT-CYB MT-ND1 MT-ND2 MT-ND3 MT-ND4 MT-ND4L MT-ND5 MT1A MT1E MT1F MT1G MT1H MT1M MT1X MT2A MTA1 MTARC1 MTCH1 MTERF4 MTHFD2L MTHFS MTLN MTX2 MUC1 MUC12 MUC4 MUC5B MUCL1 MX1 MX2 MXD4 MXRA8 MYBPC1 MYC MYDGF MYH11 MYH9 MYL12A MYL12B MYL2 MYL6 MYL9 MYLK MYO1C MYO6 MZB1 MZT2A MZT2B NAA10 NAA38 NAA60 NAAA NACA NAGLU NAMPT NANS NAP1L1 NAPA NARS1 NAXE NBEAL1 NBL1 NBR1 NCAPD3 NCKAP1 NCOA4 NCOA7 NDFIP1 NDRG1 NDRG2 NDRG3 NDUFA1 NDUFA10 NDUFA11 NDUFA12 NDUFA13 NDUFA2 NDUFA3 NDUFA5 NDUFA6 NDUFA7 NDUFA8 NDUFAB1 NDUFAF3 NDUFAF8 NDUFB1 NDUFB10 NDUFB11 NDUFB2 NDUFB3 NDUFB4 NDUFB5 NDUFB6 NDUFB7 NDUFB8 NDUFB9 NDUFC1 NDUFC2 NDUFS4 NDUFS5 NDUFS6 NDUFS7 NDUFS8 NDUFV1 NDUFV2 NDUFV3 NECAB3 NECTIN2 NEDD4L NEDD8 NEDD9 NEFH NENF NEU1 NFE2L1 NFIB NFKBIA NFKBIZ NHERF1 NHERF2 NHP2 NHSL3 NIBAN1 NICOL1 NIPAL3 NISCH NKX3-1 NME1 NME3 NME4 NMRAL1 NNMT NONO NOP10 NOP53 NPC2 NPDC1 NPM1 NPNT NPR3 NPTN NPY NR2F6 NR4A1 NSA2 NSG1 NSMCE1 NUCB1 NUCB2 NUCKS1 NUCLEOLIN NUDC NUDCD2 NUDT16L1 NUDT4 NUDT8 NUDT9 NUMA1 NUPR1 OAS1 OAS2 OAT OAZ1 OCIAD1 OCIAD2 ODC1 OGA OGT OLFM4 OLFML3 OR51E1 OR51E2 ORM1 ORM2 ORMDL2 OS9 OST4 OSTC OTUB1 OXA1L OXLD1 P3H2 P4HB P4HTM PABPC1 PABPC4 PACSIN2 PAGE4 PAIP2 PAK1IP1 PAPOLA PARK7 PARM1 PARP10 PARP14 PARP9 PAXX PCBD1 PCBP1 PCBP2 PCDH8 PCMT1 PCP4 PCSK1N PCYOX1 PDAP1 PDCD4 PDCD5 PDCD6 PDCD6IP PDE9A PDIA3 PDIA4 PDIA5 PDIA6 PDK4 PDLIM1 PDLIM5 PDLIM7 PDXDC1 PDXK PDZK1IP1 PEBP1 PEBP4 PEMT PER1 PERP PET100 PEX10 PFDN2 PFDN5 PFKL PFN1 PFN2 PGAM1 PGAP6 PGC PGK1 PGLS PGM3 PGRMC1 PGRMC2 PHB1 PHB2 PHGDH PHGR1 PHLDA2 PHPT1 PI15 PI16 PI3 PIEZO1 PIGH PIGR PIGT PIM3 PIN1 PIN4 PIP PITPNA PJA2 PKM PLA2G2A PLA2G7 PLAAT3 PLAAT4 PLAC9 PLAT PLD3 PLEC PLEKHB2 PLEKHH1 PLEKHJ1 PLPP1 PLPP2 PLPP5 PLSCR1 PLTP PLXNB1 PLXNB2 PM20D2 PMEPA1 PMPCB PNKD PNKP PNRC1 PODXL2 POLB POLD2 POLD4 POLR1D POLR2E POLR2F POLR2G POLR2H POLR2I POLR2J POLR2K POLR2L POMGNT1 POMP POSTN PPA1 PPA2 PPCS PPDPF PPIA PPIB PPM1A PPM1B PPP1CA PPP1CB PPP1CC PPP1R14A PPP1R14B PPP1R16A PPP1R1B PPP1R7 PPP2CA PPP2R1A PPP3CA PPT1 PRAC1 PRCP PRDM8 PRDX1 PRDX2 PRDX3 PRDX4 PRDX5 PRDX6 PREB PRELID1 PRELP PRIM2 PRKAR1A PRKCSH PRMT1 PRPF8 PRR13 PRR15L PRR4 PRRC2A PRSS23 PRSS8 PRUNE2 PRXL2A PSAP PSCA PSENEN PSMA1 PSMA2 PSMA3 PSMA4 PSMA5 PSMA7 PSMB1 PSMB2 PSMB3 PSMB4 PSMB5 PSMB6 PSMB7 PSMB8 PSMB9 PSMC1 PSMC4 PSMC5 PSMC6 PSMD13 PSMD2 PSMD3 PSMD7 PSMD8 PSME1 PSME2 PTBP1 PTGDS PTGES3 PTGR1 PTGS2 PTMA PTMS PTN PTOV1 PTP4A1 PTP4A2 PTP4A3 PTPA PTPMT1 PTPN18 PTPRF PTPRM PTPRN2 PTRHD1 PTS PTTG1IP PUF60 PYCR1 PYGB PYURF QDPR RAB11A RAB11B RAB13 RAB18 RAB1A RAB1B RAB25 RAB27A RAB2A RAB3B RAB3D RAB4A RAB5B RAB5C RAB5IF RAB6A RAB7A RABAC1 RABEP2 RABL6 RAC1 RACK1 RAD23A RAD23B RALGAPA2 RALY RAMP1 RAN RANBP1 RANBP2 RARRES1 RARRES2 RASD1 RASSF7 RBBP4 RBBP7 RBCK1 RBIS RBM3 RBM39 RBM47 RBM5 RBM8A RBMX RBPMS RBX1 RCAN3 RCN1 RCN2 RDH11 REEP3 REEP5 REEP6 REPIN1 REPS2 RER1 RERE REX1BD REXO2 RGCC RGL2 RGS1 RGS10 RGS2 RGS5 RHBDD2 RHEB RHOA RHOB RHOC RHOT2 RHOU RHPN2 RLN1 RNASE1 RNASE4 RNASEH2C RNASET2 RNF11 RNF141 RNF145 RNF181 RNF187 RNF213 RNF7 RNH1 RNPS1 ROMO1 RPL10 RPL10A RPL11 RPL12 RPL13 RPL13A RPL14 RPL15 RPL17 RPL18 RPL18A RPL19 RPL21 RPL22 RPL22L1 RPL23 RPL23A RPL24 RPL26 RPL27 RPL27A RPL28 RPL29 RPL3 RPL30 RPL31 RPL32 RPL34 RPL35 RPL35A RPL36 RPL36A RPL36AL RPL37 RPL37A RPL38 RPL39 RPL4 RPL41 RPL5 RPL6 RPL7 RPL7A RPL8 RPL9 RPLP0 RPLP1 RPLP2 RPN1 RPN2 RPS10 RPS11 RPS12 RPS13 RPS14 RPS15 RPS15A RPS16 RPS17 RPS18 RPS19 RPS19BP1 RPS2 RPS20 RPS21 RPS23 RPS24 RPS25 RPS26 RPS27 RPS27A RPS27L RPS28 RPS29 RPS3 RPS3A RPS4X RPS4Y1 RPS5 RPS6 RPS6KC1 RPS7 RPS8 RPS9 RPSA RRAS RRBP1 RSL1D1 RSRP1 RTL8C RTN3 RTN4 RTRAF S100A10 S100A11 S100A13 S100A2 S100A4 S100A6 S100A7 S100A8 S100A9 S100P SAA1 SAA2 SAP18 SAR1A SAR1B SARAF SAT1 SAT2 SC5D SCAMP2 SCAND1 SCARB2 SCCPDH SCD SCGB1A1 SCGB1D2 SCGB3A1 SCNN1A SCOC SCP2 SCUBE2 SDC1 SDC4 SDCBP SDF2L1 SDF4 SDHB SDHC SEC11A SEC11C SEC13 SEC14L2 SEC16A SEC22B SEC22C SEC23B SEC31A SEC61A1 SEC61B SEC61G SEC62 SEC63 SEL1L SELENBP1 SELENOF SELENOH SELENOK SELENOM SELENON SELENOP SELENOS SELENOT SELENOW SEM1 SEMA3C SEPTIN9 SERBP1 SERF2 SERHL2 SERINC1 SERINC2 SERINC3 SERINC5 SERP1 SERPINA1 SERPINB11 SERPINB6 SERPINE1 SERPINF1 SERPING1 SERTAD1 SESN1 SESN3 SET SETD7 SEZ6L2 SF1 SF3B1 SF3B2 SF3B5 SF3B6 SFN SFPQ SFRP2 SFRP4 SFT2D1 SGK1 SGSM3 SH2D1A SH3BGRL SH3BGRL3 SH3GLB2 SH3RF1 SH3YL1 SHC2 SHISA5 SHROOM1 SIDT2 SIL1 SIM2 SIRAL2 SIVA1 SKIC8 SKIL SKP1 SLC12A2 SLC14A1 SLC15A2 SLC1A5 SLC22A17 SLC22A23 SLC22A3 SLC25A1 SLC25A3 SLC25A37 SLC25A39 SLC25A4 SLC25A5 SLC25A6 SLC26A2 SLC26A4 SLC2A10 SLC2A12 SLC2A4RG SLC30A4 SLC35F2 SLC37A4 SLC38A10 SLC38A2 SLC39A10 SLC39A6 SLC39A7 SLC3A2 SLC44A4 SLC45A3 SLC4A4 SLC50A1 SLC7A8 SLIRP SLPI SMARCD2 SMCO4 SMDT1 SMIM14 SMIM22 SMIM26 SMIM7 SMPD1 SMS SMTN SND1 SNRNP200 SNRNP70 SNRPB SNRPC SNRPD1 SNRPD2 SNRPD3 SNRPE SNRPF SNRPG SNRPN SNU13 SNX1 SNX17 SNX3 SOAT1 SOCS2 SOCS3 SOD1 SOD2 SOD3 SON SORD SORL1 SOX9 SPARC SPARCL1 SPATC1L SPCS1 SPCS2 SPCS3 SPDEF SPG21 SPINT1 SPINT2 SPOCK1 SPON2 SPP1 SPSB3 SQSTM1 SREBF1 SREBF2 SRGN SRI SRM SRP14 SRP19 SRP9 SRPRA SRPRB SRRM2 SRSF11 SRSF2 SRSF3 SRSF5 SRSF6 SRSF7 SRSF9 SS18L2 SSB SSBP1 SSBP4 SSNA1 SSR1 SSR2 SSR3 SSR4 SSU72 ST13 ST14 ST6GAL1 ST6GALNAC1 STAP2 STARD10 STARD3NL STARD7 STAT1 STAT2 STAU2 STEAP1 STEAP2 STEAP4 STK25 STK39 STMN1 STMP1 STOM STOML2 STRAP STT3A STT3B STUB1 SUB1 SUMF2 SUMO1 SUMO2 SUMO3 SUN2 SUPT4H1 SURF1 SURF4 SVIP SYAP1 SYCE1L SYNGR2 SYNPO2 SYPL1 SYT7 SYTL1 SYVN1 TACSTD2 TADA3 TAF10 TAF1D TAGLN TAGLN2 TALDO1 TAMALIN TAP1 TAPBP TAX1BP1 TBCA TBCB TBL1XR1 TBX3 TCAP TCEA3 TCEAL3 TCEAL4 TCEAL9 TCF25 TCIM TCP1 TECR TEX264 TFF1 TFF3 TFG TFPI2 TFPT TGFB3 TGM2 TGM4 TGOLN2 THBS4 THOC7 THRAP3 THSD4 THYN1 TIMM10 TIMM13 TIMM17B TIMM8B TIMMDC1 TIMP1 TIMP2 TIMP3 TLE1 TLE5 TM4SF1 TM7SF2 TM9SF2 TM9SF3 TMA7 TMBIM1 TMBIM4 TMBIM6 TMC4 TMC5 TMCO1 TMED10 TMED2 TMED3 TMED4 TMED7 TMED9 TMEFF2 TMEM106C TMEM123 TMEM134 TMEM141 TMEM147 TMEM14B TMEM14C TMEM165 TMEM167A TMEM178A TMEM179B TMEM205 TMEM208 TMEM214 TMEM219 TMEM220 TMEM230 TMEM238 TMEM248 TMEM254 TMEM256 TMEM258 TMEM259 TMEM45B TMEM50A TMEM50B TMEM54 TMEM59 TMEM63A TMEM79 TMEM87A TMEM87B TMEM9 TMEM98 TMPRSS2 TMSB10 TMSB15A TMSB4X TMT1A TNFAIP2 TNFRSF12A TNFRSF14 TNFRSF19 TNFSF10 TNNC1 TNNI1 TNNT1 TOB1 TOMM20 TOMM22 TOMM7 TP53 TP53INP1 TPD52 TPI1 TPM1 TPM2 TPM3 TPM4 TPSAB1 TPSB2 TPT1 TRA2B TRAF4 TRAM1 TRAPPC1 TRAPPC2L TRAPPC4 TRAPPC6A TRIB1 TRIM22 TRIM28 TRIR TRMT112 TRPM4 TRPM8 TRPT1 TRPV6 TSC22D1 TSC22D3 TSEN34 TSLIG1 TSPAN1 TSPAN13 TSPAN3 TSPAN8 TSPO TSPYL1 TSTD1 TTC3 TTLL12 TUBA1A TUBA1B TUBA1C TUBA3D TUBB TUBB2A TUBB4B TUFM TUSC3 TXN TXN2 TXNDC17 TXNIP TXNL1 TXNL4A TXNRD2 TYMP TYROBP UAP1 UBA1 UBA52 UBB UBC UBD UBE2B UBE2D2 UBE2D3 UBE2E3 UBE2I UBE2J1 UBE2L3 UBE2L6 UBE2M UBE2N UBE2S UBE2V2 UBL5 UBXN1 UBXN6 UFC1 UFM1 UGDH UNC13B UPK3A UQCC2 UQCC3 UQCC5 UQCR10 UQCR11 UQCRB UQCRC1 UQCRC2 UQCRFS1 UQCRH UQCRQ URI1 USP22 UTRN UXT VAMP8 VAPA VCP VDAC1 VDAC2 VEGFA VEGFB VGLL3 VIM VIPR1 VKORC1 VMP1 VPS25 VPS28 VPS29 VPS51 VSIG2 VSTM2L VWA1 VWF WARS1 WBP11 WBP2 WDR1 WDR13 WDR6 WDR83OS WFDC2 WNT5A WSB1 WTAP XAB2 XAF1 XBP1 XRCC5 XRCC6 YBX1 YBX3 YIF1A YIPF1 YIPF3 YPEL3 YPEL5 YWHAB YWHAE YWHAQ YWHAZ ZC3H12A ZFAND5 ZFP36 ZFP36L1 ZFP36L2 ZFTRAF1 ZG16B ZKSCAN1 ZMPSTE24 ZNF207 ZNF217 ZNF511 ZNF532 ZNF593 ZNF664 ZNF706 ZNF761 ZNF827 ZNG1A ZNHIT1 ZYX
Column: 42003_2024_7161_MOESM4_ESM.xlsx-Cancer_stroma_vs_NC_stroma-Genes; 42003_2024_7161_MOESM4_ESM.xlsx-HG_stroma_vs_LG_stroma-Genes; 42003_2024_7161_MOESM4_ESM.xlsx-Cancer_relapse_vs_cancer_non-re-Genes; 42003_2024_7161_MOESM4_ESM.xlsx-LG_relapse_vs_LG_non-relapse-Genes; 42003_2024_7161_MOESM4_ESM.xlsx-HG_relapse_vs_HG_non-relapse-Genes

Paper: PMC11543834 (part 1 of 2)
